Gene lists read by software from the paper's tables and supplementary files (Rummagene). Names were converted to human gene symbols, whatever the organism studied; row order is not kept.

Genes (15): CCL5, CCR7, CD40, CD86, CXCL10, CXCL11, CXCL9, IDO1, IL1A, IL1B, IL6, IRF1, IRF5, KYNU, TNF
Column: jitc-2022-004807supp003.xlsx-Suppl_Table_3-Supplementary_Table_3_List_of_the_various_signatures_that_have_been_plotted_in_our_study

Genes (34): CCL13, CCL17, CCL18, CCL20, CCL22, CCL24, CCL4, CD276, CLEC7A, CTSA, CTSB, CTSC, CTSD, EGF, FASLG, FN1, IL4R, IRF4, LYVE1, MMP14, MMP19, MMP9, MSR1, TGFB1, TGFB2, TGFB3, TNFSF12, TNFSF8, VEGFA, VEGFB, VEGFC, VEGFD, VTCN1, WNT7B
Column: jitc-2022-004807supp003.xlsx-Suppl_Table_3-Unnamed_1

Genes (25): CCND2, CCNE1, CD44, CXCR4, E2F3, EDN1, EZH2, FGF18, FGFR1, FYN, HEY1, ITGAV, JAG1, JAG2, MMP9, NOTCH1, PDGFA, PTK2, SPP1, STC1, TNFAIP6, TYMP, VAV2, VCAN, VEGFA
Column: jitc-2022-004807supp003.xlsx-Suppl_Table_3-Unnamed_2

Genes (241): ABCA12, ADAM12, ADD2, ADGRD1, ADGRL4, AGTRAP, ALDH1A3, ALPL, ARHGAP20, ARL1, ARSI, ASAP3, ASPN, B4GALT1, BCL6B, BDKRB2, BMP4, BNC2, BOC, BZW1, C1QTNF3, C1S, C3, CALU, CCDC80, CCL11, CD55, CDH5, CDSN, CELF2, CERCAM, CGREF1, CHPF, CHRDL1, CHRNA1, CILP, CILP2, CLMP, CMKLR2, CMYA5, CNGA3, CNIH3, COL10A1, COL11A1, COL12A1, COL16A1, COL1A1, COL1A2, COL3A1, COL6A3, COL8A1, COLEC12, COMP, COPZ2, CPXM2, CPZ, CRABP2, CST1, CST2, CTHRC1, CXCL11, CYBRD1, CYP11A1, CYP1B1, DAB2, DCN, DEPDC7, DEPTOR, DIO2, DMGDH, DPEP1, DPYSL3, DRAM1, DRP2, EFEMP1, EGR2, EHD4, EMP1, ENPP1, EPB41L3, EPYC, EXPH5, F13A1, F2RL1, F2RL2, FAIM2, FAM114A1, FAM3C, FAP, FBLN5, FBN1, FGFR1, FLNB, FNDC1, FRMD6, FSTL1, GAS7, GFPT2, GJA1, GJB2, GLT8D2, GPX8, GRIA3, GRINA, HMCN1, HOOK1, HS6ST2, HSD17B6, HSPA12B, IGF1, IGFL2, IL11, IL16, IL20RA, IRX6, ISLR, ITGA11, JCHAIN, KCNJ6, KCNK1, KCNK2, KDELR2, KDELR3, KERA, KIAA0930, KLHL4, KLK4, LMCD1, LOX, LOXL1, LRP1, LRRC15, LSP1, LTBP2, LUM, LXN, MCUB, MEGF10, MFAP2, MFAP5, MFSD2A, MME, MMP11, MMP13, MMP2, MMP3, MORC4, MOXD1, MPP3, MPZL1, MRC2, MXRA5, MXRA8, NALF1, NEK6, NHSL1, NKD2, NRK, NUCB2, OGN, OMD, P4HA1, P4HB, PCSK5, PDGFRA, PDGFRL, PENK, PI16, PLAU, PLAUR, PLEKHA6, PLPP4, PLXDC2, PMP22, PODN, PPIC, PRICKLE1, PRLR, PRRG3, PTGFRN, PTGIS, PYCR1, RALGPS2, RGCC, RPN1, RSAD2, RTL3, RTN4, S100A16, SAMD11, SCML2, SCN7A, SDC1, SEMA3C, SEMA3D, SERINC2, SERPINB7, SFRP2, SFRP4, SFT2D2, SH3D19, SHISA2, SKIL, SLC12A8, SLC16A14, SLC1A5, SLC20A1, SLC41A2, SPOCK1, SPON1, SRPX, STEAP2, STMN2, SULF2, SURF4, SYNDIG1, TEK, TENM4, THBS2, TLR1, TMED10, TMEM119, TNFRSF8, TNFSF4, TPST1, TSHZ2, TSHZ3, TSKU, TSPAN18, TTC3, TTC39C, UAP1, UGDH, VCAN, VDR, WNT2, WNT2B, WNT5A, WT1, XG, XPNPEP2
Column: jitc-2022-004807supp003.xlsx-Suppl_Table_3-Unnamed_7

Genes (240): A2M, ABCC9, ABTB1, ACAN, ACTA2, ACTC1, ACTG2, ADAP2, ADGRB3, ADGRF5, AKAP6, ANGPT1, ANGPT2, ANGPT4, AOC3, APOLD1, ARHGAP10, ARHGAP26, ARHGAP42, ARHGAP44, ARHGAP6, ARHGDIB, ARHGEF17, ARHGEF7, ARID5A, ASB2, ATP1A2, ATP1B2, ATP8B1, AVPR1A, C1QTNF1, C3orf70, CABP1, CACNA1A, CACNA1H, CACNB2, CALCRL, CASQ2, CAV1, CAV2, CBFA2T3, CCDC102B, CCDC3, CCR10, CD36, CD4, CD93, CDH6, CDK18, CFAP74, CHN1, CHST2, CLMN, CNN1, COL18A1, COL4A1, COL4A2, COX4I2, COXFA4L2, CPM, CRIM1, CRTC3, CRYAB, CSPG4, CSRNP3, CSRP2, CTNNA3, DAAM2, DACT3, DGKB, DGKG, DLX5, DMD, DMPK, DOCK10, DPY19L2, ECEL1, EGFL6, EGFLAM, ENPEP, EPAS1, EPS8, ESAM, FABP4, FADS3, FAM13C, FAM162B, FBLIM1, FHL5, FILIP1, FOXC2, FOXS1, FRMD3, FRMD4A, GABRD, GJA4, GJC1, GMFG, GPR20, GPR4, GRIN2A, GRIN2C, GRM8, GUCY1A1, GUCY1A2, HACD1, HDAC5, HEY2, HEYL, HIGD1B, HIP1, HRC, HRH2, HTR1F, IL17B, INKA2, ISYNA1, ITGA1, ITGA3, ITGA7, ITIH4, JPH2, KCNA5, KCNJ8, KCNK17, KCNK3, KCNMB1, KIAA0040, KLHL30, LAMA5, LBH, LDB3, LGALSL, LGI4, LGR6, LINGO1, LRRC10B, LYPD1, LZTS1, MAP2, MAP3K20, MAP3K7CL, MAPRE2, MCAM, MEF2C, MICAL1, MOCS1, MTHFD2, MYH11, MYLK, MYOCD, MYOM1, NCK2, NDRG2, NECTIN1, NEURL1B, NFASC, NMNAT2, NOTCH3, NR2F2, NRARP, NRGN, NRIP2, OAZ2, OLFML2A, OR51E1, OR51E2, P2RX1, P2RY14, PALD1, PARM1, PCDH1, PDE1A, PDE3A, PDE4C, PDGFA, PELI1, PGF, PHLDA1, PLA2G4C, PLEKHH3, PLN, PLXND1, POPDC2, PPARGC1B, PPP1R12A, PPP1R12B, PPP1R14A, PRPH, PRR16, PTK2, PTP4A3, PYGM, RAB15, RAB6B, RASD2, RASGRP2, RASL11A, RASL12, RBPMS, RBPMS2, RCAN2, RCSD1, REM1, RERGL, RGS5, RGS6, SCN3A, SCN4B, SEMA5B, SERPINB5, SERPINI1, SH2D3C, SLC2A4, SLC35F1, SLC38A11, SLC8A1, SLCO1C1, SMTN, SNTA1, SORBS3, SORT1, SOX5, SPEG, SPRY4, SPTB, SSTR2, SUSD5, SYNE2, TBX2, TESC, TINAGL1, TLCD5, TMEM74B, TRPC4, TRPC6, UBA2, UTRN, WFDC1, WNT6
Column: jitc-2022-004807supp003.xlsx-Suppl_Table_3-Unnamed_8

Genes (49): ADGRE2, ADGRE3, ADGRG3, AQP9, BCL2A1, C5AR1, CCL18, CCL20, CD300E, CTSC, CXCL1, CXCL2, CXCL3, CXCL5, CXCL6, CXCL8, CXCR1, CXCR2, FCGR3B, FGR, FPR1, FPR2, HCK, HK3, ICAM1, IL15RA, IL1B, IL1R2, IL2RA, IL6, LILRA3, LILRA5, LILRA6, LILRB3, LYN, MCEMP1, MEFV, MMP12, NCF2, OSM, PLAUR, PTAFR, S100A12, S100A8, S100A9, SERPINB8, SLC11A1, SOD2, TREM1
Column: jitc-2022-004807supp003.xlsx-Suppl_Table_3-Unnamed_11

Paper: PMC9362821
